Gene lists read by software from the paper's tables and supplementary files (Rummagene). Names were converted to human gene symbols, whatever the organism studied; row order is not kept.

Genes (189): ABCC11 ACTB ACTG2 ACTR3B AFF3 AGR2 AGR3 ANLN AR ASPM AURKA BAG1 BCL2 BIRC5 BLVRA BOC BRCA1 BRCA2 BUB1 CCNB1 CCNB2 CCND1 CCNE1 CD19 CD2 CD27 CD274 CD3D CD3G CD4 CD40 CD68 CD7 CD79A CD84 CD86 CD8A CDC20 CDC6 CDCA5 CDCA8 CDH3 CDKN3 CENPA CENPF CEP55 CNTNAP2 CREB3L4 CRYAB CTLA4 CX3CL1 CXCL13 CXCL8 CXCL9 CXCR6 CXXC5 DGKD DNAJC12 DNALI1 E2F1 EAF2 EGFR EOMES ERBB2 ERBB3 ERBB4 ESR1 ETFA EXO1 F12 FA2H FGFR1 FGFR2 FGFR4 FHOD1 FOXA1 FOXC1 GABRP GAPDH GATA3 GNLY GPNMB GPR160 GRB7 GSDMB GZMA GZMB HLA-C ID4 IFT38 IGL IL18R1 IL23A IL2RG IL34 IRF1 IRF4 IRF8 ISG20 ITK JCHAIN KCTD9 KIF23 KIF2C KLK5 KLRB1 KLRD1 KRT14 KRT17 KRT18 KRT5 KRT6B KYNU LAX1 LGALS9 LY9 MAB21L4 MAGED2 MAPT MDM2 MELK MFSD2A MIA MID1 MKI67 MLPH MMP1 MMP11 MND1 MPHOSPH6 MRAS MRPL19 MSLN MUCL1 MYBL2 MYC NAT1 NDC80 NDRG2 NECTIN4 NEK2 NFIB NQO1 NTN3 NUF2 ORC6 ORMDL3 PDCD1 PGR PHGDH PIM2 PNMT POU2AF1 PSMC4 PSMD3 PTTG1 PUM1 RAD51 RB1 RPLP0 RRAGA RRM2 S100A9 SERPINB5 SF3A1 SFRP1 SH2D1A SIAH2 SLAMF1 SLC39A6 SPDEF STARD3 STAT1 STAT4 TACSTD2 TCAP TFCP2L1 THSD4 TMEM45B TNFRSF17 TOP2A TRPV6 TSPAN13 TTK TYMS UBE2C UBE2T XBP1 ZNF552
Column: 41467_2024_50056_MOESM5_ESM.xlsx-Hoja1-Probe_Name; 41467_2024_50056_MOESM9_ESM.xlsx-Hoja1-Probe_Name

Genes (36): ANLN ASPM AURKA BIRC5 BUB1 CCNB2 CCNE1 CDC20 CDCA5 CDCA8 CDKN3 CENPA CEP55 E2F1 ERBB2 EXO1 GRB7 GZMB ID4 ISG20 KIF2C MAGED2 MELK MKI67 MMP1 MYBL2 NAT1 ORC6 PTTG1 RRM2 SLC39A6 STAT1 THSD4 TTK UBE2C UBE2T
Column: 41467_2024_50056_MOESM11_ESM.xlsx-Fig2b-gene

Paper: PMC11239918
